Source: Rummagene, which extracts columns of genes from supplementary tables. Genes are given as human symbols even where the study used another organism, and not in the table's order.

Genes (5): GTF2I PRKD3 TLCD3A TSC2 SMARCE1
Column: ijbsv13p0748s12.xls-Supplementary_Table_12-Supplementary_Table_12_Primer_sequences_for_real-time_RT-PCR
Caption: Supplementary Table 12  Click here for additional data file

Genes (1592): DHDH ARAF HLCS CKAP5 LRRC47 SH3PXD2A GLCCI1 CSNK1D THRAP3 EIF3CL HACD1 LARP7 SCN11A ACIN1 CTNNB1 TFIP11 H1-4 ABCF2 RCN1 WDR44 MECOM MYSM1 PPIG PML CEBPZ PRRC2A MBD2 TP53BP2 RSL1D1 SYNRG THUMPD1 RNASEH2B MTA2 DNAJC1 AHNAK2 PAG1 NEXN EEF2 KIF4A SMARCA2 TIGD6 CSRP3 DDX55 PPP1R26 PHRF1 NDE1 MRS2 HDGF SETD1A PTPN12 RNF213 SART3 MRPL16 AP3S1 NLRP12 CAMSAP3 VDAC1 DOK1 LIX1L EIF3A GPR50 ATPAF1 RPS3 PDAP1 PPP4R1 CEP97 CEP43 SUCLG1 PBXIP1 SAMD1 LUZP1 AGAP2 IRAG1 C1orf52 MEF2A EDC3 GOLGB1 THOC2 EIF1AD WDR70 ARRB1 DIDO1 PRP4K MCM3AP RBM5 CRACR2A OFD1 POGZ SGSH CENPF NAA10 AATF FAM53C HMSD ACTA2 SBNO1 USO1 CAP1 PCBP2 OTUD7B CCT3 RBMX IRF2BP1 VRK3 ABCE1 NUP98 RAD18 USP15 BABAM1 CAMSAP1 ELAC2 SON PIMREG TBC1D15 OXR1 CBX4 ARHGEF5 PRMT6 PPFIA1 NOP56 HNRNPU EPRS1 EPPK1 RRN3 SMARCAD1 WDR20 ATG9A ANAPC1 PNKP RPL26 MECP2 KANK1 BCL11A PRKAG2 SAP30BP ERC1 NMT1 MYH9 MAP2K1 NRBP1 DDA1 TAOK3 NCK1 CDK12 G3BP1 PLEKHA7 KDM3B KCNAB1 ILRUN PAXBP1 MICALL2 PSTPIP1 DENND4C RIC8A ADAM17 MYRF CCNT1 KCTD20 GAK MPHOSPH8 TOP2A SGK3 MEPCE HNRNPH3 KMT2C ARRDC1 RAI1 RBM17 OGFRL1 KCNH1 RFC1 ADD1 STK11IP MAP1S CDC42EP3 ACO2 SSRP1 PTMA FGA KLC4 MYO9B NBN PFAS CCDC51 PIAS1 CEP170 ABCC4 FAT4 MED15 KHDRBS1 RBM14 TCOF1 NCOA2 CLNS1A SNW1 SH3BP1 DERL1 RBM33 RPA1 SRRM2 GFPT1 NCAPH SAP30 DDX54 TFG SPTLC3 UFD1 UNG MFHAS1 PDE4D PNN PRAM1 HNRNPL CRTC1 SNUPN DTD1 OSBPL11 CAVIN4 CDC42EP4 SLC1A3 IQGAP1 ASCC2 HEATR5B CUL4A OBSCN ATG2B MACF1 F8 TACC2 DCUN1D5 NCOA7 PRRC2B CLIP1 FCHO2 FANCD2 CAPRIN1 POLM CKAP2 CCNK C2CD5 DCAF12 HOMEZ TRIM24 STIM1 PHKA2 CDKN2AIP ELMO2 BCKDHA SSH2 RIOK2 DYNC1I2 INTS15 FIGNL1 PRKRA RPTOR BAD CAT CDK17 BOD1L1 JUNB CTBP1 NIFK HP1BP3 TXLNA HDLBP STRIP1 FAM177A1 LARP6 RANBP2 TYRO3 IRS2 LSM14A BCR PRDX4 AKAP17A ARHGAP17 ZYX HMGB1 CDCA8 UCK1 RUNX3 RBBP6 RALGAPB LRBA NIBAN1 PDS5A BCLAF1 NACA TRMT10A LYL1 NONO EBAG9 BAZ1B PTPRC ARHGAP15 LMNB1 SF3B1 NCOR1 EIF3J ZNF24 MAVS PPA2 SCAF1 PTPRF CLSPN VRK1 SH2D1A PAXX ADSL PTTG1 TLN1 TRA2B FER TNRC18 APEH AKAP8L L3MBTL3 USP10 CDC37 RBPJ RPLP0 MAP2K2 POLR1A PHIP KIAA1671 DIS3 SLC39A3 SLIRP CEP112 PDE3B CCDC25 DSN1 TOMM22 CD151 GRK5 SGTB ARID1A TIPIN CANX NUMB MPRIP STX16 HCFC1 TERF2 GRB10 PHC2 ADD2 RABEP2 CDC20 SH3KBP1 OCIAD1 TOP2B SLAIN2 ZC3H11A SKAP2 EDC4 BACC1 U2SURP PATL1 FASN SAMHD1 UTRN LASP1 NR2C2 MBD3 ATRN RAD9A BCCIP REEP3 TUBB2A LY75 PDIA3 MFAP1 PLEKHF1 KDM6A LRPAP1 GTF2I TMPO RBM12 FOXK2 SCFD1 KCNMA1 LDB1 NUTF2 PDCD4 SNX12 SPINDOC ASPSCR1 LHFPL6 TCF20 BLOC1S3 MTDH SNN SNRNP200 KRI1 LSG1 SAFB2 KSR1 PPIL4 ACTR8 PAICS H1-3 ST13 PAGR1 ARFGEF2 TOM1L2 CHD4 ZRANB2 CCDC43 CENPC TRPA1 PPP1R9B CLEC16A OGA TRMT1L LIMA1 MYL12B AKAP13 EZH2 KIAA0930 RIMKLB CALU SF3B2 ANKRD27 CDC42BPB PSD4 PTPN1 TBC1D2B CTTN CCDC102A ATR ABCC5 TPD52L2 TAF12 RAB8A RNF20 RAD21 DOCK5 PDS5B GAPDH DUS2 CCDC88B MAP3K2 ALDOA HDGFL2 DIP2B EML4 DYNC1LI1 CDC73 ESYT2 EHD4 NAA30 TBC1D1 NPM1 MYBL2 SFPQ RAD51AP1 HIVEP1 LRMDA NELFB DDX42 KIAA1217 GYS1 ADAMTS18 TRMT10C SLTM SP3 ATXN2L WDR75 AGFG1 GLI2 TFAP4 ACD DIP2A TIMM50 CDK7 MVB12A EPS15L1 IRF2BPL CLASP1 CTPS2 KATNA1 EXOSC9 WDR27 PHC3 SAP130 USP37 C16orf54 TRIM28 CAD MRPL45 CDCA5 DYNC1H1 HMGCS1 ENGASE GRK2 ANLN YEATS2 DEPDC5 RPLP2 SPTBN1 COL9A1 HDAC4 SDAD1 MCMBP GRP EI24 RAB44 NDRG2 YTHDF2 UBR7 PRKCE GPBP1L1 SP110 RTN4 AP3B1 SSBP3 EIF4G3 ATP13A3 BRWD1 EMD UBN1 RPL24 POLR3A LRRFIP2 NUDT12 DOCK10 CNOT1 CCNB2 CTU2 PDHX IMPDH2 BICD2 MAPRE2 PANK2 SALL1 HSP90AB1 ABCF1 BRD3 RRP12 FYB1 LIG1 TLE3 CCDC50 MEF2D PBRM1 EEF1A2 PRDM2 NCKIPSD NFRKB HNRNPF PURB NES CHMP2B BNIP2 RAPGEF6 RAB3IP HEXIM2 ZBTB21 KANSL2 CDK2 IL2RG WNK1 RBBP5 PCM1 MAPT OSBPL8 PABIR1 HACD3 KDR DHX57 AAK1 PPP1R2 SCARF2 HECTD1 BORCS6 CREB3L3 TMOD3 LEMD3 USP20 TFPT SIAH3 ZNF318 MED1 KAT5 NUFIP2 RERE DPF2 LIG3 YBX1 HSPD1 PRKAB1 ARMC10 STK26 TRIP11 MYBBP1A RAB7A CAMK2G SUV39H2 PSMA3 HBS1L C8orf33 ZNF326 SMARCA4 HNRNPH1 PRKCD NOLC1 MYO1F RIOK1 EIF2B4 GTF3C1 SLC1A2 MARCKS LEMD2 KIAA1143 OTUD4 PLEC RBM25 WAPL ARHGAP45 FAM76B COL5A2 NHSL2 PHF8 SRSF6 TCEA1 POM121 TMEM87A ARAP1 KTN1 PRCC DDX51 CREB1 MVB12B SF3A1 DNAJC2 PAPOLA PPP2R5E PRKAR2A MOB1A CSTF3 CAPN14 EPN2 HS1BP3 EHMT2 ABLIM1 GATAD2A C6orf47 ZC3H15 MPHOSPH9 RBMX2 KHSRP ALS2 THOC5 ELF1 RCC1 BUD23 HMGN5 CMTR1 TIPRL TICRR AKIRIN1 PAF1 HNRNPA0 ARID3A PDE8A MAGED2 WRAP53 NUP50 ATRIP NHERF1 WIPF1 CDC26 NDRG1 C9orf40 FKBP4 BRAF RPS14 PRKCB MAP4 HSPH1 CPSF2 GTF2F1 ANXA2 MBNL1 MDN1 CHAF1A MYH10 PPP1R12C VAMP4 ARMC1 CCNL1 CGN EIF3G RAP1GAP RER1 HIRIP3 ACTL6A ZNF148 LRPPRC SEC62 TTN MTFR1L PHAX VIM PRR12 FRY GART OGFR TRAFD1 PELI2 CHTF18 DBNL NUP153 WBP11 GBF1 DGCR8 RALBP1 CDCA7L GOLGA5 STEAP3 AFF2 TUBB4B RLBP1 PRKCSH NUSAP1 VASP MORC3 NSMCE1 TAGLN2 ATG16L2 DDX20 NOB1 BNIP3L BRD9 HTT R3HDM1 FAM199X PRDM10 UBXN4 USP47 FNBP4 WDR43 APLP1 IGSF1 NOP14 CEP170B CDCA7 ASMTL NUCLEOLIN REPS1 RIPK3 TTC7A FLII SLC4A7 ABI1 YRDC UBR4 MAP2 PDE4DIP SLC9A1 PTPN7 ERICH1 GSTCD TUBB3 SERBP1 NSFL1C MAP7D3 NBEAL2 JPT1 C11orf68 DIRAS2 EPB41 BRCA1 SLC35H1 ARFGAP2 API5 PUM1 USP39 CETN2 ADAR CCNL2 GLE1 DDX24 INPP5F CLN3 CRTC3 RSRC2 SETD2 RPAP3 MAK16 EIF4EBP1 MCM7 MAP3K20 LRWD1 DOCK8 ATP1A1 GPALPP1 RIF1 N4BP1 EPN1 HNRNPA3 INTS13 MYCBP2 CORO7 EML3 CEBPE ARHGAP35 HNRNPC SFSWAP VCPIP1 CDYL KIF13B LAS1L SCAF8 HSPA4 OCRL PPAN GATAD2B KTI12 NKAP KDM5A DNAJB6 RAD54B TTC33 TASOR2 IKZF1 TAPBP EEF1D PPHLN1 EXOSC7 ZC3H18 SPTBN4 HOXA5 SNTB1 PTRHD1 SLC26A2 RBMXL1 MAP1B N4BP3 GIT2 VDAC2 ZEB2 CARMIL1 BSG IWS1 KIF3C RBBP7 PIAS2 SUPT20H DDX1 PBDC1 TUBA1A HNRNPAB PLRG1 ATF7IP ANKS1A RRM2 PDLIM4 CAMK2D SNX17 ZMYM4 HHLA1 CHD9 NCOA3 OXSR1 IFT74 SPECC1 HNRNPH2 DNMT3A AGTRAP MIDEAS PPP1R35 EPB41L3 ATF2 DNTTIP2 PXN PKM CHAMP1 PARD6B DOK3 CCAR1 PDXDC1 ARHGAP12 MKI67 SKI HNRNPUL2 MAP3K4 TTK HNRNPA2B1 SIPA1L1 CCDC86 HIP1R RBM26 PPP1R7 CHTOP RFX8 MICAL3 TRAPPC12 MAD1L1 FYTTD1 PYCR1 ARHGAP1 KMT2A ARHGEF7 SPTAN1 BBX ARID3B SH3BP5L ANGPTL2 HDAC1 NIN LRCH2 DND1 C1orf174 SEC31A DOCK7 H4C1 LMO7 OSBPL3 RAF1 NOL9 NFXL1 CASP8AP2 SRRM1 KIFC1 ALYREF MRGBP CEP135 PGM2 BLTP3A SCAF11 FLNA SSB MICAL2 CFTR ARPP19 NASP HTATSF1 HSP90AA1 ARHGEF18 FLCN GMIP C9orf78 EIF2A SMC4 SUB1 NUP93 BMP2K FBXL20 FAF1 USP14 BAG2 NOP2 FAP CYP7B1 RBL1 TMEM131 CHERP RETREG2 CCNYL1 RNF8 NAGK LMNA ARID1B CAPG HCK NOL8 WIZ BAG3 TJAP1 EHBP1 BAZ1A ZC3H4 DENND3 THAP9 PALM2AKAP2 TMC8 PLCD1 REST PPP1R12A EXOSC1 LMNB2 NMD3 MCM9 PPP6R3 PCBP1 IGF2R HELLS NAP1L1 STMN1 CCDC6 FOXO1 SLC35A5 LARP1 RAB11FIP2 MARK3 DAXX APBB1 TRA2A TATDN2 AKAP8 EPB41L2 HNRNPA1 RCSD1 DOCK2 BMI1 DNAJC9 TAF6L SLC29A1 ESF1 GTPBP1 XRCC6 PSMD4 MIA3 EIF3B BOP1 UBA6 KRABD2 FOXP1 MTMR6 SH3BP2 DCLK1 PI4K2A HSP90B1 HOMER3 MGA PPP4R2 UBL7 MPHOSPH10 SQSTM1 IPO5 LSR KIDINS220 UNCX INA CBL RABGEF1 PA2G4 NHSL1 EPS15 HS3ST2 RBM27 ATE1 MDC1 PARP1 DMXL2 ABRAXAS1 STK11 CPSF6 PDPK1 FAM169A GPN1 NKTR MACROH2A1 EHD1 XRCC5 MPZL1 TPR TNIK PCNT MAP3K7 PUS7 SRSF4 FMNL1 SETD1B CEP350 PKP2 WASHC2A NDRG3 DPYSL4 KLC2 SCRIB ZEB1 RBBP8 HMOX1 GTSE1 AXIN1 STAG2 RPRD2 RPS23 ZBTB4 MAP7D1 MPP1 KHNYN RAVER1 DCTN4 LEO1 PDIA6 GTF2E2 KLF3 DLG1 DNAJC12 PSMB9 TRAPPC10 CD2AP SLC25A46 HSF1 SCML2 HNRNPM RREB1 IL16 ELMO1 ZC3HC1 UBE2J1 LCOR CCDC9B KLC1 ARFIP1 UBAP2L NCAN MTRR SETX CTR9 IQCB1 ACTB ARL2BP MAP1A FAM91A1 CTDSPL2 CLPX EIF2AK4 RBM15B TBCB STOML2 RANBP3 TLE5 PDZD8 ENSA PPIE CIRBP CWF19L2 PTK2B ATP2B1 TTC1 BRSK2 ATF7 PGAM1 DCTN1 ICE1 GIGYF2 RHBDF2 REV3L MCM2 HECW1 AKAP12 TSSC4 CTPS1 ARHGEF6 CDV3 RAI14 OSBPL9 LBR CBX1 PIKFYVE TERF2IP SMG9 RING1 DENND1A TNRC6B SUZ12 AMPD2 RCOR3 SH2B2 CTNND1 GOLGA2 OSBP BICC1 PUM2 COPE SRGAP1 CTNNBL1 CNOT2 LIG4 BCL9L MED12L KIAA0319L SIN3A AMOT BCOR XPO1 SNAPIN ARFGEF1 ATXN1L NR2C1 STRN EBF1 CEP95 RCOR1 FAT1 CDK9 MARCKSL1 NSUN2 RALGAPA1 ARHGEF11 KDM1A PTPN13 HDAC5 MED12 BMS1 MYO1E SMCR8 ZNF703 TAB2 CBLL1 PHF3 EIF4A3 NT5C TMX4 PLA2G4A RILPL2 BIRC6 CRTC2 HNRNPD GPATCH8 CDK13 TUBB2B BDP1 NAF1 QRICH1 SIK3 DHX9 STK10 KDM5C KBTBD11 C2CD2L EIF5 OTUD5 PFKFB3 ILF3 PPIP5K2 QSER1 PRKAR1A APPL1 KPNA3 EIF3H CHAF1B DDX41 VPS50 COIL FAM241A IFT70A RRP1B STARD3NL SDE2 NAV1 SLK PARG CDK11B USP34 DCP1A JADE3 DCP1B EIF4EBP2 KLRG2 DYNC1LI2 NUMA1 DKC1 UHRF1 PIP4P1 PABIR2 PARP6 SYNE2 UCHL3 SRSF11 CIZ1 VGLL4 STK4 HDAC2 PRRC2C PPIL1 JUND AURKB DEK WDR87 RPS6KA1 FOXJ3 SLC12A6 BUD13 LUC7L2 FGD5 PPFIA3 TPX2 MCM3 MYO18A PJA2 DHCR7 FKBP15 CLASP2 BCL7A ETF1 FRMD4A USP24 PARVA RADX ACTR5 METTL3 CTTNBP2NL CCNY VCL MED24 RBM10 LCP2 ANKRD17 CCDC88A EIF4B ZMYND8 COL14A1 PCOLCE PSMD1 PI4KB PTGES3 GPI GAPVD1 UBE2M SEC16A EIF5B BIN2 ATP2A2 EIF4ENIF1 ANKLE2 EGLN1 BAG6 SMARCE1 SNRNP70 TOR1AIP1 VPS13D EEF2K FRA10AC1 RFFL GOLGA4 NFATC2IP NUCKS1 ALDH18A1 RPS27 MAPRE1 MTA1 MRPS31 SZRD1 ELOVL5 NAA35 ZC3H13 CXCR1 MEN1 NSD2 TSLIG2 UBE2O MEIS2 LRCH3 RNF115 RAB11FIP1 CCDC9 TANC2 GFI1 TFEB C2CD4C EIF4G1 GPSM1 ZNF609 DDX5 METTL15 ABL1 CALM2 RAB11FIP5 KIF1B CHRAC1 RRAGC MAP3K3 TRIP10 NOC2L CDK16 VPS4B NUB1 SENP6 NUP210 IK CAVIN2 KANK2 YTHDF1 TP53BP1 XRN2 PCNP VPS13C ELAVL1 NSMCE2 RAD50 BAZ2A SRRT MAP3K21 DDI2 PRPSAP2 EXOC6 ATRX NCBP3 NCOR2 MYB TBC1D5 SOS1 SUV39H1 TRAPPC9 MCM4 NIPBL SYDE1 MCRS1 KCNAB2 APC MARK2 GPATCH11 CNOT4 USP8 TSC22D4 FAM193A METAP2 STT3B ARHGEF2 EIF4A1 MCM6 KDM2A BRF2 SRPRB PRKAB2 CEP295 EHBP1L1 PHACTR2 PGM2L1 NUF2 ACOX2 CIB1 SIRT1 MATR3 AIMP1 MTOR CERT1 DEF6 JMJD1C GLOD4 MPP7 RIOK3 NFKBIE PSMD2 ARHGEF1 DUT ZNF267 APOBR AFDN ZC3HAV1 UIMC1 FKBP5 AFF4 PUS1 ERCC6 TLE4 CABIN1 TRIP12 PPP2R2B EEF1B2 CAAP1 ARK2N AHNAK NSRP1 CUX1 COL15A1 DOT1L GTF3C2 SMC3 WASHC2C DENND4A CTNNA1 SCYL3 OSBPL1A TRERF1 NCAPD3 SETMAR HUWE1 COX4I1 TAF2 SAMD10 APIP PDE4A LYN CNOT12 RBSN AHCTF1 DCAF8 PWWP2A NAA15 FIP1L1 PAK4 CCDC82 PRORP SCAF4 CNOT3 RPS6KA4 TASOR DDX21 GEMIN5 PFKL DBN1 GPS1 TRIM25 HEATR1 ST6GALNAC3 DNAJA3 VIRMA MAST2 IFI16 EEF1A1 WDHD1 HRH4 ZNF687 KLHL12 CSRP1 SPEN RASAL3 SAFB MEF2C TAF3 H1-10 IQGAP3 MAP9 LYSMD4 DHX16 EIF4H SGTA RB1 DNAJC5 SLC25A32 NUP88 ERCC5 SUPT5H USP19 BPTF JUN DNMT1 BCL7C MSH6 COPB2 CDC42EP1 SKA3 CAMKK1 TBC1D10B GALK2 HADHB ARID4B IRF2BP2 FAM124A RSF1 SMARCA5 UBR5 BET1 STAG1 UNC45A NAP1L4 POLR3GL SNIP1 STK25 ECE1 TBC1D4 SLC4A1AP SACK1H SEC22B PHKA1 DDB2 CD2BP2 HMGB2 SACK1B KIAA0586 RTF1 NXF1 NFATC3 AP3D1 NUP188 HSPB1 SPECC1L RNF2 PITPNM1 IRS4 LYSMD2 HNRNPLL ARHGAP5 SESN2 PDHA1 KIF5B STRN4 FXR2 AKAP1 TJP2 SIK2 SET TACC1 LCP1 H1-5
Column: ijbsv13p0748s1.xls-Supplementary_Table_1-Supplementary_Table_1_Comparative_phosphoproteomics_data
Caption: Supplementary Table 1  Click here for additional data file

Genes (601): ERCC2 NME2 USP15 DTNB VARS1 CAV1 ITGB5 FKBP2 FLOT2 YWHAZ SMURF1 LYAR SP1 CYCS ALDH16A1 PDIA3 RPL18 MAG NELFB IQGAP1 FBXO25 THRAP3 SRP9 RPS16 TOB1 MAPKAP1 NFYB HDAC2 CNBP SPG11 DAXX AGMAT TNC TKTL2 NCK1 BUB3 UGP2 MRPL30 SPTAN1 ARCN1 FN1 LIN54 NRDC TKT UGDH ARMCX3 PPP1CA USF1 BCCIP PCBP1 KARS1 ARID4A IGLL5 RPL26 CD44 PINX1 SRP14 ATP5MK RPL15 EWSR1 TCP11L2 PTPN1 SMARCAD1 CCT5 FTH1 TRAF2 RNH1 ZFP36 POLR1E MDC1 IDH1 TRIM21 SUMO3 LGALS1 MAT2A HIF1A MYD88 NFKB1 CDKN2A GSR EEF1D NAMPT CDC37L1 MORC2 CALM3 GALK2 DDX5 MRGBP PCBP3 FXR2 CLTC EEF2 MDM2 RAD21 EIF4G1 EFTUD2 VIM UBE2I PGM1 TERF2 ESR2 MLC1 EP300 PPIB RPS23 PPP1CB SERBP1 GAPDH SMAD2 MAGEB2 PTBP1 FKBP1A KHSRP BCL2L14 MYH9 USO1 PPP2R1A BARD1 RPL30 PRPF19 SDF2 STAM TXNDC5 EGFR PSMC5 S100A9 NFYC NUP133 PLP2 FLNC TLR2 ESS2 RIF1 PNKP LIMD1 MAGOH HNRNPAB MTNR1B NACA CCT4 HDAC7 APOB ALB NONO SRC ADAM22 HLA-B DYNC1H1 UBQLN1 FTSJ1 OPTN PFDN1 PRKCI EGR1 ITGA4 DMD H2BC18 RPS14 ARF6 JUP PTMA ATF2 RGS12 CDK1 TUBA1B RPS6 BHLHE40 STIP1 RBM39 MACF1 FCRL3 MFAP1 WDR1 SIAH2 PTPN6 NOP56 UBE3A ELAVL1 MMP2 DYNLRB2 CEBPB CALML3 MED10 SGK1 GNAQ DTNA IGFBP3 MT-ND1 PDIA4 PAN2 RAC2 ACTN1 NEDD4 PSME1 HSP90AA1 RPL10 CLIC1 MAP1LC3A VDAC1 TXNL1 SUMO1 NFX1 SSRP1 PAF1 TRA2B ISG15 CCDC181 NFIC PHB1 EZR PRDX3 P3H1 STAT1 EEF1AKMT3 ONECUT1 MAST4 CAVIN1 LMAN1 TMPO PSMD13 UBE2H PSMC4 HNRNPA2B1 NUDCD2 HMGN4 TERF1 GAN CAPNS1 CALR P4HB CSNK2A1 PRKAG2 RPSA CTSA CAP1 IRF3 MTHFD1 RPL17 H2BC14 AKAP9 TBL1X EPB41L2 UBAC2 UBD BAG6 SCHIP1 SZT2 YWHAB ACTR6 PYGB TUBB4B ALMS1 BGN YWHAG PAAF1 TARS1 XRCC6 CCT3 EFCAB11 ITGB3 MAPK14 STUB1 MYL9 ZYX HSP90B1 PTMS FSIP1 RNF40 TOMM40 MYOC RPL36 PRDX2 GABARAP TP73 KAT2B SOD1 ERBB2 CFI RRM1 ITGB2 HNRNPH1 IRF2 GPHN MARK2 FH IKBIP FLNB PSMD10 SIRT1 UBA1 SNCA RAC3 SRPK1 PFKL H2BC15 ABL1 MDH2 TAF15 NAP1L1 EIF4H GANAB SQSTM1 PCK1 MMS19 PABPC1 DIAPH1 USP5 LAMTOR3 ATP6V1B1 TERF2IP HNRNPA3 SLC25A3 RPS7 CREBBP SURF4 WRAP73 EIF1B WDR83 XRCC5 EDC3 CDC37 DHX34 H2BC11 CDK9 EIF4A3 PSMA8 MAPK4 CSNK2B PFKP RNF20 NEK8 AP2M1 YAP1 RPL13 KPNA4 ADSS2 TBP H2BC12 TSC22D1 TSG101 H2BC9 CSE1L TNS2 GJB1 USP1 YWHAE PGAM1 FYN CENPA PSMA2 PSEN1 WASHC4 CCT6B RPL10A RPL9 COPS5 SERPINH1 SRA1 UBA5 STT3B SEC23A UBL4A CPNE1 VCAM1 RRN3 CLU TMBIM4 TBCB ESR1 EIF4A1 PSMC3 MAPK13 FEZ1 GINS3 RPL22 UBASH3B S100A11 DYNC1LI2 HSP90AB1 MYBBP1A ILF3 HMGB1 SFPQ UBC APEX1 ACHE GNG12 NPM1 GNAI3 SKIC8 PSMA5 VCL AGO4 TAF1C GSN PLEC DYNLRB1 LMO7 BRD9 CTSD S100A10 RACK1 VKORC1 MAP1B NCAN FAM86B2 ILF2 RPA1 SFXN2 MTOR MAPK6 H3-3B LDHA GFI1B MEPCE NUCLEOLIN ZC3H4 HBEGF OSGEP PIK3CA APP MYBPC2 COPA TLE3 FAM151A GTF2F2 ZC3H11A NSUN2 RBBP7 RAB5C EPRS1 SMAD3 FTL PARP10 GABRB3 RABGAP1 PRPF3 LMNA DHPS ARRB1 PSMA6 ANKAR MIF FAM184A PRKACA DSTN NEFM PCNA STAT3 SRSF2 PDE3A UGCG FASN POU5F1 UNC80 MGMT HSPE1 TBPL1 STMN2 TP53 RELA PCBP2 CBX1 SRGAP2 ZNF148 BAD TUBB2A TALDO1 RAC1 MAPKAPK5 PYM1 TXN MAP3K3 UBE2Q2 BCL2L11 ETS1 SMARCE1 HSPA1B PPP4R2 RPL27 H3C15 BRD4 APOE LDHB SCFD1 HDGF NDRG1 DOCK2 MYO1C RPS15 UPF1 TPI1 PRPSAP1 DYRK2 ACTB CDH1 LRIF1 FANCA DHX38 DOCK8 TCP1 H2BC17 SUMO2 RPS9 GTF2B PRDX1 COPB2 PDIA6 VDR PCLAF CDC42 CDC34 TPM2 RHOA LUM TAB1 SMN1 EBNA1BP2 EEF1E1 NT5E LAMP2 LMO2 HDAC3 RPL27A HNRNPU PEBP1 PRMT1 PSAP TNF TNIK PABPC3 PPP1R12A HBA1 RAI14 NGFR SH3BGRL3 PSMD3 NUP62 MGST1 STMN1 RPL6 PSMC6 WNK2 SIN3A SDHA SAT1 GOLM1 HNRNPR TJP1 H2BC21 TP63 RPL4 CCT7 G6PD HMGN2 ELOVL2 ALDH6A1 ATP5F1B EEF1G H2BC13 RPS3 MVD CCND1 MLH1 LCN2 PRKCSH H2BC3 POT1 TRIM47 PSMA7 COL1A1 HNF4A NEDD8 SEC24C RPL10L KRT17 SUB1 MAP3K7 WNK1 DMWD SMAD1 SETDB1 PSMC1 THRA PNP DDX17 HMGB2 IQCB1 HNF1A PLIN3 MYO1E KPNA2 CCT6A DCP2 TNFRSF1A FLOT1 RPS18 NIF3L1 SPEN YWHAQ SART1
Column: ijbsv13p0748s10.xls-Supplementary_Table_10-4-Unnamed_1
Caption: Supplementary Table 10  Click here for additional data file

Genes (511): ACTB TTN MATR3 GTF3C1 SAMD10 STK25 GALK2 MPZL1 CERT1 NUCKS1 N4BP3 TOP2A CCDC82 AIMP1 TUBB2B RAD50 FMNL1 MDC1 HS3ST2 CDK7 RPL24 ABCF1 TRAPPC12 CAMSAP3 EXOSC1 ARHGEF2 ATR STK10 EPS15 CREB3L3 CHD4 RBL1 PNN H1-5 SH3BP1 MAP1B USP15 MYO1F GPALPP1 ADSL TOR1AIP1 ARHGAP12 TSLIG2 CCDC43 SFPQ KIDINS220 ABCE1 HNRNPA3 CTDSPL2 AHCTF1 RABEP2 RRM2 CMTR1 RBBP5 SGTB TOP2B KDM3B NUCLEOLIN PTGES3 MYBBP1A NIPBL ATG16L2 ENGASE FASN KCNMA1 SEC16A CCT3 REST SRRT IPO5 ABCC5 CHTOP PPP1R7 DNAJC12 CHERP MAPT BAG2 SLC1A3 GMIP STK26 NOP2 KDR ATF7IP NUP188 ARFGAP2 RBM25 SETD2 NCBP3 RBMX2 NUMA1 THRAP3 MPP1 TOMM22 FLCN BCLAF1 MTA1 PELI2 RPL26 ALS2 SMARCA5 C16orf54 SUPT5H HNRNPC SRRM1 PBDC1 LMNB1 HNRNPA1 METAP2 AP3B1 IRS4 ARID1B PRKAR2A IFT70A EDC3 IRF2BP1 GPSM1 MICAL2 MED24 SMARCE1 MOB1A GTF2I IQGAP3 GATAD2B TAF2 SRSF6 PRDX4 XRCC5 GPS1 R3HDM1 RERE DDX5 BCL7C REPS1 RANBP3 PGAM1 EIF3CL ZNF609 GIGYF2 CDK12 MEF2D NELFB RAP1GAP MECP2 PRPSAP2 PRKCE CDCA7 UBR5 GATAD2A CDC42BPB SON SSBP3 SBNO1 MAD1L1 NUP93 PDE3B BMP2K WDR87 CENPF MCM6 DENND4C WDHD1 UHRF1 TAF6L PFKFB3 SNUPN PSMD4 SNW1 DDX21 HNRNPM ARL2BP CREB1 RAF1 PPFIA1 LYN SMC3 DDX41 CAVIN2 F8 PRCC KIF1B DBNL NES KCNAB1 ARHGAP35 PAXBP1 ALDOA NEXN BRAF USO1 AHNAK NSD2 ATE1 PRDM10 CTPS2 EEF1D VDAC1 COX4I1 CCDC9 FAT4 BIN2 RAVER1 TFAP4 MYBL2 CNOT3 G3BP1 NCOR2 ATP1A1 ARHGAP45 SF3B2 WAPL PPHLN1 RAB11FIP2 YBX1 UNC45A CLSPN BUD13 CSNK1D MRS2 USP14 API5 TRIM28 CBLL1 KIAA0930 CAAP1 SRGAP1 UIMC1 GTF2F1 YTHDF1 MED1 DLG1 TANC2 BRCA1 NLRP12 BOD1L1 QSER1 ABCC4 TLE3 LUZP1 KIF3C HUWE1 DIDO1 HSPD1 NOL8 MAP3K20 NR2C1 HBS1L MARCKS SLC25A32 PDS5B MBNL1 RBM14 H1-3 MYO1E SMARCAD1 MYCBP2 SUZ12 MAP9 CIRBP STMN1 PRKAG2 PPP1R12C COPE PRKCB GSTCD ZNF267 HOMER3 MVB12B EML4 PARP1 FRA10AC1 CNOT12 EIF5B RAD18 MICALL2 PABIR2 ASCC2 KMT2C SUV39H1 EIF1AD SCAF8 SAP30BP LRRFIP2 CSRP3 TRAPPC9 MCMBP MACROH2A1 HP1BP3 COL15A1 NUFIP2 EIF4G1 ADAR PHC3 TUBB4B HSP90AB1 OSBPL11 RB1 PSMD1 PRMT6 PSMD2 NOP14 HNRNPA2B1 FIP1L1 VPS13C EI24 ARAP1 CHD9 FAP PLEC MPHOSPH8 SERBP1 TMPO ZC3H4 WRAP53 LAS1L NASP CAT ZC3H18 MARK3 SQSTM1 APLP1 MAP7D1 SDAD1 ACIN1 VPS50 ST6GALNAC3 CDK17 DCTN4 CTNND1 ACTR5 CUX1 LARP1 MCM7 HSPB1 PSMB9 DSN1 ZNF318 SIN3A ALYREF CBL OXSR1 MKI67 KBTBD11 FXR2 CDC42EP4 USP39 DNMT1 MORC3 EPRS1 SAFB2 ACOX2 NUMB GOLGA4 U2SURP HSPH1 ATRN CLASP1 NOL9 PCNP PRORP GIT2 CDC73 CALU TERF2 HNRNPH1 DENND4A ERCC5 CIB1 NIFK UBAP2L RPRD2 WBP11 RAB44 CASP8AP2 VCPIP1 KCNH1 CEP43 FGD5 L3MBTL3 OTUD4 BOP1 IRF2BP2 SMCR8 VIM TUBA1A HIRIP3 HMGB1 RANBP2 RASAL3 SF3A1 MAGED2 ARHGAP17 SACK1B RCSD1 LIG4 C2CD5 TCEA1 HEATR1 EGLN1 SMC4 ADAMTS18 HTATSF1 PARD6B TBCB LMNB2 DEPDC5 BIRC6 SP3 PIKFYVE WNK1 BCKDHA RER1 IRF2BPL SPTBN4 POGZ DOCK7 VASP KIF13B PLCD1 MAP4 UNCX CLIP1 LRWD1 HECW1 RSL1D1 TSSC4 SPTBN1 LEMD3 VGLL4 N4BP1 NAA30 IQCB1 ZEB2 USP8 KCNAB2 CCNK LEO1 NAV1 UBXN4 TPR SCAF4 CRTC2 OSBP CDC42EP1 C11orf68 FAF1 TCOF1 FNBP4 FLNA BAZ1B RAI14 ZC3H13 RRP12 ARHGEF7 TNIK PRRC2C C1orf174 UFD1 BET1 KMT2A LBR CHAF1B PHKA1 TJP2 ZC3H11A SAMHD1 HMGCS1 SYDE1 PLRG1 FAM169A ATP2B1 NCOA7 PDIA6 CDK13 NCAN RREB1 KIF5B RLBP1 NSMCE1 TRMT10A ETF1 CORO7 MAVS STAG2 AGFG1 CALM2 PTPN7 EIF4B PTPN12 CHAMP1 SEC62 DCUN1D5 USP47 PSTPIP1 SLK ST13 CEP170 SNN USP34 MCM2 HNRNPA0 SRRM2 OTUD5 PRKCSH PPP4R1 RAD21 NUP98 EMD IWS1 FKBP15 AGAP2 TPX2
Column: ijbsv13p0748s3.xls-Supplementary_Table_3-Supplementary_Table_3_PRKD3_regualted_phoshoproteins_phosphopeptides_and_phosphosites
Caption: Supplementary Table 3  Click here for additional data file

Genes (30): ZNF479 LRRTM4 ZNF254 IL1A TMEM150C SNX10 ZDHHC23 CHRNA5 CCDC190 LOXL4 TRIT1 GTF2I SLAIN1 SMARCE1 VNN1 LRRN1 RAB24 PHF2 TLCD3A DISP2 ANOS1 RAP1A COL15A1 TSC2 ASPSCR1 S100P USP43 MAEL OTOGL PRKD3
Column: ijbsv13p0748s7.xls-Supplementary_Table_7-Supplementary_Table_7_PRKD3_regulated_genes
Caption: Supplementary Table 7  Click here for additional data file

Genes (31): RAB24 CHRNA5 SNX10 ZDHHC23 TRIT1 SLAIN1 SMARCE1 NOX5 TLCD3A COL15A1 VNN1 ZNF254 S100P PRKD3 ZNF479 LRRN1 LOXL4 TMEM150C GTF2I USP43 OTOGL TSC2 IL1A LRRTM4 ANOS1 RAP1A ASPSCR1 DISP2 MAEL CCDC190 PHF2
Column: ijbsv13p0748s7.xls-Supplementary_Table_7-Unnamed_5
Caption: Supplementary Table 7  Click here for additional data file

Genes (1246): SLAIN2 ZRANB2 DHCR7 IPO5 NUP188 MIDEAS MPP7 MAP4 ABCF1 CUX1 RTN4 SIRT1 PUM1 H4C5 FAM241A CLIP1 PRCC TFPT CAT NDE1 ABI1 WBP11 RCOR1 DSN1 IFT70A VRK1 CCNY TRIM24 GRB10 MAGED2 CALM3 PPP2R2B CDKN2AIP DCP1B HNRNPC SKAP2 ARFGEF1 STK11IP CEBPE SETD1A PPIL1 TPD52L2 STRN AIMP1 DDX1 CLASP1 MCM3 HECTD1 PRDX4 USP19 TNRC18 SLK NCOR1 EXOSC7 DPF2 PRAM1 LRPPRC ALDOA HSP90B1 SCARF2 DNAJC5 EDC4 ARHGEF1 SEC16A FMNL1 NUP98 MBNL1 EIF3G CCNT1 EIF4H FLCN MYB PXN SLC9A1 SLC25A32 ATE1 EPS15L1 HSPA4 OSBPL8 AXIN1 TSLIG2 RBBP7 NFRKB SP3 HIVEP1 PPP2R5E USP8 PARVA ZC3HAV1 GAPVD1 BCL9L MATR3 SF3A1 RCN1 DYNC1LI1 POLR3A STMN1 CRTC3 AGFG1 LYN POGZ ARFIP1 KLC2 HNRNPUL2 TSSC4 SENP6 DBN1 PDS5B DDB2 PAICS EIF4A3 SACK1H NCK1 SIK2 API5 CEP97 ANAPC1 ATF7IP IFI16 MAP1A TUBB2A NIN ABCF2 ARHGEF2 VIM EPN1 ERCC6 TLE4 LMNB2 DHX16 GTF3C1 UBAP2L RPLP2 UBR7 ZNF703 MAP2K1 DDI2 TBC1D4 LEMD3 DDX21 CDC37 KIFC1 PML NSMCE1 VPS4B STOML2 RIOK3 YTHDF1 SDAD1 PAK4 PPP1R2 MAPRE1 KDM2A GRK2 HIRIP3 SAP130 RPS3 SCML2 TJAP1 GLI2 BNIP3L PITPNM1 TAF12 EPB41L2 APBB1 UFD1 AKAP12 HDAC4 RNF20 PHC2 ILRUN UBR5 PHKA1 PNN OXR1 PHF8 PRR12 ACTA2 MYH9 UBE2M ARHGAP17 C1orf174 CIZ1 PKP2 HSPB1 PHAX NCBP3 HUWE1 GBF1 PURB WDHD1 MVB12B TCOF1 MEF2A EXOSC9 LEO1 C9orf78 GATAD2A LIMA1 SH3BP2 AURKB STRIP1 MYBBP1A PCNT TTC33 EEF2 MPZL1 KHDRBS1 SRPRB SAFB H1-3 OBSCN RBM14 PTPRC NSUN2 ARL2BP RADX MYCBP2 BBX PABIR1 BRCA1 RB1 ACO2 PLRG1 CSNK1D USP15 PPIL4 TLE3 PPAN TRMT10A PTK2B FOXJ3 GFPT1 SLTM CTPS2 ACTB ECE1 EGLN1 DUT FXR2 CHERP ARHGAP1 RBSN PARP1 CEP170 RPS6KA4 POLR1A METAP2 HMGB2 ERC1 RBM27 OGA CEP350 VDAC1 SSBP3 PDE4D EIF4B ANXA2 EEF1D EEF1A2 MAP3K7 HSP90AA1 MYBL2 REST ZNF24 GAPDH HSF1 CDK16 OTUD5 MAP2 NCKIPSD PLA2G4A VGLL4 PHACTR2 QRICH1 TOMM22 ZMYND8 SLC4A1AP NAA10 IGSF1 RUNX3 SKI IRS2 MRPL16 NLRP12 DYNC1LI2 RAP1GAP MYH10 TAF2 KMT2A RCOR3 NIFK ARID1A EEF1B2 STAG2 CAP1 MEF2D NUMB H1-4 CCDC51 SNW1 PARP6 STK4 PNKP HNRNPD NUMA1 AMPD2 TACC1 PFKFB3 RNF2 DKC1 PRP4K FAP USP20 NOP14 CDCA8 DIS3 TLE5 NCAN BCCIP MAP3K4 ANLN INTS15 DCLK1 AFF4 SKA3 OCIAD1 CDC20 PCOLCE SIK3 SERBP1 FCHO2 MTMR6 CCAR1 DOCK7 SNAPIN CDC73 PALM2AKAP2 MCM7 DNAJC2 CCNK DNAJC9 COIL VCPIP1 BMP2K CFTR SF3B2 IWS1 BCL7C AKAP13 SFPQ PBDC1 MTDH HNRNPL PCM1 PPFIA1 RAB3IP NELFB RAD21 PRKRA ACTR5 RIC8A DDX5 HNRNPH1 KATNA1 DEK GOLGA4 LMNA SZRD1 UBE2O TATDN2 DNMT1 TAPBP CANX RERE USP14 MED15 AFDN MRPS31 ELF1 NSD2 FYB1 CTPS1 SH3KBP1 THRAP3 STX16 CSRP3 DLG1 SUB1 PTMA NFIC GIT2 LRCH2 ADAR AP3B1 ANKS1A HP1BP3 USP47 LYL1 AFF2 TXLNA CDC42BPB MACF1 PTGES3 MCM6 ZC3H13 KRI1 SSB CRTC1 CREB3L3 SMARCA2 CDK9 TCF20 CERT1 NFKBIE PRKAR1A NASP VIRMA TRA2B MPRIP RPL24 CIB1 SLC4A7 NUP88 PPP1R12A IFT74 PGAM1 GTSE1 GOLGA2 REV3L WRAP53 SEC31A NXF1 WDR20 RNF8 SNRNP200 GPBP1L1 DDX42 SET ZC3H4 ATXN1L KDR LBR PRKAB2 EHBP1L1 CTTNBP2NL DOK1 EIF3B CDK7 NUF2 NACA MARK3 NKTR PTPN1 MACROH2A1 ZC3H11A ZNF609 PHIP SNUPN PBRM1 RBL1 MAST2 SAMHD1 RBBP6 DOCK8 ATP2B1 EBAG9 DDX41 MED12 SUZ12 ARHGAP5 GRK5 KHSRP ATP1A1 CETN2 SYDE1 KIF1B PHC3 LRWD1 C11orf68 C2CD5 EIF3J STEAP3 SMARCAD1 PRDM2 C8orf33 SETD2 PTTG1 SGK3 MCM3AP BAZ1B SAP30BP PATL1 ANKRD17 ARAP1 CGN PRKCB HTATSF1 WIZ MCM4 CAPRIN1 BRAF LARP7 PRORP EEF1A1 CEP43 DAXX ARMC1 NUCKS1 EDC3 BRD3 KCNH1 MAP3K2 SOS1 RFC1 ASPSCR1 ARID1B SETD1B PDZD8 NUFIP2 SPTBN1 VRK3 MAP1S ATF2 CD2AP RPS23 SMARCE1 BCR RNF115 CRACR2A PHKA2 ACLY CDYL MARCKS PRKCD TFAP4 FKBP5 RPLP0 OSBPL3 DCAF8 ENSA CAD FAM124A IRF2BP2 TSC22D4 CPSF2 ACTR8 EXOC6 MPP1 TOP2B USP34 BRWD1 PPIP5K2 CDK13 WIPF1 EIF4EBP2 GPS1 SPTAN1 CTNNBL1 PDXDC1 PPIG LMNB1 CSRP1 KIAA1217 GOLGB1 CAAP1 ERCC5 NR2C1 PAF1 CMTR1 MVB12A CCNB2 GTF3C2 DHX9 MAP7D3 FER SMARCA5 HNRNPLL SH3PXD2A ANKRD27 USP37 HDAC1 NUP153 FRMD4A OCRL CDC42EP4 TFG DDX20 BSG ATXN2L NAP1L1 VASP FOXP1 MAP2K2 ZNF687 MED1 ARID3B TUBA1A PLEKHA7 UBL7 RTF1 PYCR1 FIP1L1 R3HDM1 LASP1 DBNL ABCE1 CDK2 DDX54 LUC7L2 HEATR5B EXOSC1 XRN2 OFD1 COL15A1 LCP2 SBNO1 LIG4 ATP2A2 MAK16 UBE2J1 NBN PKM JUND HNRNPA3 FOXO1 CCDC9 KTN1 NR2C2 TNIK OXSR1 PCBP1 USP39 DCTN1 MCM2 BDP1 SEC62 PSMD1 FLNA RAB8A RING1 TP53BP2 IRS4 THUMPD1 ZBTB4 GPN1 IK HBS1L PCBP2 XPO1 APLP1 TAOK3 AKAP8L RALBP1 RANBP3 FOXK2 EEF2K FAM199X RCC1 RIOK2 FNBP4 TAF3 ZNF318 SUV39H2 MARCKSL1 WDR70 MYO1E TLN1 USP24 PAPOLA CTNND1 GTF2E2 KPNA3 WNK1 SRRT SESN2 MAPRE2 KSR1 RRP12 THOC5 HNRNPH3 YBX1 TOM1L2 ARHGEF7 PRKAG2 ATRX XRCC5 SAFB2 PELI2 UBA6 EIF3A CYP7B1 RSL1D1 PRKAB1 PIAS2 BAG2 DENND4A ARID3A TJP2 NCOA3 PTPN13 ATR DIP2B UNC45A MARK2 HCK DGCR8 CABIN1 CLNS1A SUPT5H BIRC6 TYRO3 SLC1A2 RAD50 XRCC6 MED24 RAI1 DDA1 ZBTB21 NRBP1 KDM5A MTA2 ADD1 PDE4DIP LEMD2 LRRC47 CDK12 HELLS IKZF1 CTBP1 CLASP2 TPR MPHOSPH10 H1-5 GPI APIP LRRFIP2 BCOR ZC3H18 SART3 TRMT10C BET1 RABEP2 SIPA1L1 TRIP11 HMGB1 RAB11FIP5 BNIP2 PSMD2 CNOT1 EPRS1 BICD2 AHNAK MYO18A GLOD4 PGM2 POM121 RREB1 PANK2 ARPP19 NMD3 MECP2 KLC1 TRIP12 CDC26 PCNP HNRNPH2 PUS7 BUD13 RAI14 LRBA PDHA1 SON CBX4 OTUD7B MRGBP AMOT KLHL12 USO1 KBTBD11 DDX24 GOLGA5 HDAC5 TOR1AIP1 STARD3NL CALU DCTN4 CHAF1B RBM33 WAPL TBC1D15 CDK17 PRMT6 NSFL1C PFKL IRF2BP1 OSBP CHRAC1 REPS1 NUCLEOLIN PPIE MBD2 IL2RG PPP1R7 EIF4G3 BAD BCL11A PLEC NCOR2 ZEB2 RAD18 HSPH1 NUP50 APEH OSBPL9 RBM25 SETMAR N4BP3 KDM6A BCLAF1 KMT2C PDCD4 OTUD4 G3BP1 SNRNP70 MPHOSPH8 CUL4A GIGYF2 SMARCA4 TTK YTHDF2 ILF3 GTF2F1 NOP56 RBMX2 ELAC2 PAGR1 HTT CHTF18 SMC4 ACIN1 SUV39H1 RRM2 IQCB1 HDGF IQGAP1 RPL26 PUS1 SSRP1 PRKCE GPATCH8 NUTF2 CD2BP2 CTTN CREB1 ZEB1 PDIA3 USP10 IQGAP3 ZNF326 TRIP10 GAK ACD PFAS MKI67 LIG1 LAS1L EHD1 NIPBL PIAS1 ZC3H15 DNAJA3 PRKCSH TRIM25 MAP1B CNOT2 SH2B2 AGAP2 MFAP1 HNRNPA2B1 ARK2N TRAPPC10 NAV1 UCHL3 TUBB2B CAMKK1 TFIP11 RAD54B GEMIN5 NFATC3 KDM5C ACTL6A DNMT3A UBXN4 KANK1 CXCR1 CBLL1 CCT3 FAM76B ARFGEF2 GFI1 KDM1A SH2D1A PJA2 SQSTM1 SH3BP1 GLE1 RBPJ MAVS CTNNA1 NDRG1 TACC2 DTD1 RPS6KA1 DIDO1 MSH6 COPB2 RBBP8 TERF2IP DNTTIP2 DCUN1D5 PSTPIP1 PSMA3 JUN AP3D1 SSH2 CENPF CCDC50 YRDC SPEN ZC3HC1 CPSF6 FLII LARP1 SYNE2 BUD23 HNRNPU STIM1 CDCA5 EIF4G1 L3MBTL3 UBR4 HOMER3 WDR43 PDIA6 KLC4 CSTF3 MEF2C PPP4R2 EHD4 CNOT4 NUB1 WDR44 SMC3 MEPCE PRKAR2A GPR50 JPT1 LMO7 NDRG3 ETF1 HSPD1 SRGAP1 KIF5B MAPT UIMC1 NKAP TNRC6B IGF2R TOP2A APPL1 MYSM1 SNX17 RPA1 F8 EIF4EBP1 EZH2 MICAL3 ALS2 PPP1R12C PDPK1 PPHLN1 ABLIM1 NEXN HACD3 HSP90AB1 MDC1 ADAM17 H1-10 SNTB1 SCFD1 ARRB1 TRAPPC9 LRPAP1 CHD4 TIPRL CAMK2G TTN KANK2 YEATS2 OGFR ADSL ASCC2 MPHOSPH9 IMPDH2 BCL7A SDE2 NAP1L4 CLN3 ARHGEF6 SP110 TCEA1 HNRNPAB RBM12 PPFIA3 DNAJB6 FAT1 SUCLG1 CHMP2B WDTC1 NOLC1 PTPRF RPS14 STAG1 RPAP3 GYS1 MYO9B RPTOR NOP2 RAB7A CNOT12 UTRN NOL8 NOC2L CLSPN INA GTF2I RBM26 LCOR SPTBN4 CDV3 PUM2 PA2G4 LSM14A AP3S1 LCP1 MBD3 SNIP1 DYNC1H1 TRA2A ATF7 FYTTD1 EPN2 MAP7D1 NHERF1 AHCTF1 ST13 NFXL1 PRPSAP2 HNRNPF PTPN12 TPX2 TMPO ARHGEF11 TAGLN2 COL14A1 HDAC2 RAB11FIP1 CBL RBM15B RASAL3 MEN1 EPB41 DOCK5 RSF1 UBN1 LIG3 RRAGC RIPK3 EIF2A ZYX EMD TRERF1 APC ELMO1 IL16 NOL9 GART KDM3B PBXIP1 UNG DYNC1I2 CKAP5 SF3B1 MRPL45 DERL1 BRF2 JUNB VCL CRTC2 GTPBP1 MYL12B RPRD2 NCAPD3 SRRM2 AATF ATRIP EIF5B THOC2 TIMM50 TRIM28 PSMB9 NCOA2 CCDC6 CCDC88A EIF5 RRN3 BMI1 NCAPH TMOD3 BORCS6 NPM1 TP53BP1 LDB1 RBMX GATAD2B PPP4R1 TERF2 RBM10 DOCK2 CENPC HOXA5 NSMCE2 MEIS2 CTDSPL2 BAZ1A HNRNPM AKAP8 ELOVL5 TRAFD1 HEXIM2 HIP1R KCNAB1 HNRNPA1 FAM53C PDHX HNRNPA0 FANCD2 NES MDN1 CTNNB1 BMS1 MAP3K3 VDAC2 ZNF148 ARID4B MAD1L1 PSMD4 AKIRIN1 RRP1B RNF213 BAG3 CNOT3 EIF1AD CAMK2D NUSAP1 PAG1 DIP2A HMOX1 RBBP5 FAF1 RBM17 KAT5 DOT1L COPE CCDC25 CBX1 SCRIB SRRM1 ABL1 EHMT2 CEBPZ RBM5 CDCA7L BOP1 PDS5A PWWP2A NAF1 EML4 ABRAXAS1 ELAVL1 EPB41L3 RAD9A BAZ2A MTRR NUP93 FKBP4 DNAJC12 ALDH18A1 HADHB FRA10AC1 NONO SGTA BPTF BLOC1S3 HDLBP RANBP2 STK25 STK11 RPS27 TTC1 AKAP1 PDE4A SIN3A RIOK1 PI4K2A NAGK NMT1 MCRS1 CHAF1A RAF1 TIPIN EIF4A1 MGA STRN4 RIF1 CTR9 PDE8A TBCB SLC25A46 HCFC1 ARAF FASN OSBPL11 VAMP4 CIRBP MAP9 EPS15 STK3 RABGEF1 RAB11FIP2 CARMIL1 SAP30 MTA1 JADE3 KIDINS220
Column: ijbsv13p0748s5.xls-Supplementary_Table_10-2-Unnamed_1
Caption: Supplementary Table 5  Click here for additional data file

Paper: PMC5485630 (part 1 of 2)
